Paper: PMC12163758
Source: Rummagene, which extracts columns of genes from supplementary tables. Genes are given as human symbols even where the study used another organism, and not in the table's order.

Column: ao5c02545.nxml-2-Unnamed_0
Genes (9): ABCG1, ABCG2, AXIN2, CXCR4, GAPDH, LGR5, MMP2, MMP9, NANOG
